Paper: PMC7195829 (part 1 of 3)
Source: Rummagene, which extracts columns of genes from supplementary tables. Genes are given as human symbols even where the study used another organism, and not in the table's order.

Column: peerj-08-9066-s008.xlsx-Fig_3A-ECMPride; peerj-08-9066-s008.xlsx-Fig_3B-ECMPride
Caption: al., 2016, as well as two experimental datasets generated from the ECM-related biological samples (**Table S8**)  Raw data for Fig. 3  Click here for additional data file
Genes (734): A1BG, ACP7, ACR, ADGRB1, ADGRB2, ADGRB3, AMIGO2, AMY1A, AMY2A, ANTXR2, ANTXRL, APCDD1L, APOH, ARSA, ARSB, ARSD, ARSF, ARSG, ARSH, ARSJ, ARSL, ASPHD2, ATRN, ATRNL1, AZU1, BCAM, BCHE, BOC, BTNL3, BTNL8, C1R, C1RL, C1S, C2, C3orf80, C4BPA, C4BPB, C5, C6, C7, C8A, CA10, CA11, CADM2, CD101, CD163, CD163L1, CD164L2, CD180, CD200R1, CD22, CD244, CD248, CD27, CD276, CD300C, CD300LD, CD300LG, CD320, CD33, CD40, CD46, CD48, CD5, CD55, CD5L, CD6, CD68, CD69, CD93, CD96, CDH1, CDH10, CDH11, CDH12, CDH15, CDH17, CDH18, CDH2, CDH22, CDH23, CDH24, CDH26, CDH3, CDH4, CDH7, CDHR2, CDHR3, CDHR4, CDHR5, CDON, CDSN, CEACAM1, CEACAM18, CEACAM19, CEACAM4, CEACAM5, CEACAM6, CEACAM7, CEL, CELSR1, CELSR2, CELSR3, CEMIP, CEMIP2, CFB, CFH, CFHR1, CFHR2, CFHR3, CFHR4, CFHR5, CFI, CFP, CHI3L2, CHIA, CHIT1, CHL1, CHODL, CLEC20A, CMA1, CNTFR, CNTN1, CNTN2, CNTN3, CNTN4, CNTN5, CNTN6, CNTNAP1, CNTNAP2, CNTNAP3, CNTNAP3B, CNTNAP4, CNTNAP5, CORIN, CP, CPA4, CPD, CPVL, CPXM1, CPZ, CR1, CR1L, CR2, CRB1, CRB2, CRIPTO3, CRISP1, CRISP2, CRISP3, CRTAC1, CSF2RA, CSF2RB, CSF3R, CSMD1, CSMD2, CSMD3, CTBS, CTRB1, CTRB2, CTRC, CTRL, CUBN, CUZD1, CYB5D2, DCBLD1, DCBLD2, DCC, DCHS1, DCT, DDOST, DDR1, DDR2, DGCR2, DKK1, DKK2, DKK4, DLK1, DLK2, DLL1, DLL3, DLL4, DMKN, DNASE2, DNER, DPP4, DPP6, DPP9, DSC1, DSC2, DSC3, DSCAM, DSCAML1, DSG1, DSG3, EDA2R, EFNA3, EFNA4, EFNB1, ELAPOR1, ELAPOR2, ENPP1, ENTREP2, EPHA5, EPHA6, EPOR, ERBB4, ERLEC1, ESAM, F11, F3, FAP, FAS, FAT1, FAT2, FAT3, FAT4, FBXO10, FCAR, FCGBP, FCGR2A, FCGR3B, FCMR, FCRL1, FCRL2, FCRL3, FCRL4, FCRL5, FCRL6, FCRLA, FCRLB, FETUB, FGFRL1, FLRT1, FLRT2, FLRT3, FNDC3A, FNDC3B, FOLH1, FSCN3, FSTL4, FURIN, GALNS, GAS1, GHR, GLIPR1L1, GNS, GP1BA, GP5, GP6, GPNMB, GRIN2D, GRN, GZMA, GZMB, GZMH, GZMK, GZMM, HAVCR1, HAVCR2, HEG1, HEPACAM2, HEPH, HEPHL1, HHIPL1, HHIPL2, HLA-DRB1, HLA-DRB3, HP, HPN, HPR, ICAM1, ICAM3, ICAM5, IDS, IFNAR1, IFNGR1, IGDCC3, IGDCC4, IGF1R, IGSF1, IGSF11, IGSF21, IGSF3, IGSF8, IGSF9, IGSF9B, IL10RA, IL10RB, IL11RA, IL12RB1, IL12RB2, IL13RA1, IL18RAP, IL20RA, IL21R, IL22RA2, IL23R, IL27RA, IL2RA, IL2RB, IL2RG, IL31RA, IL36R, IL3RA, IL40, IL5RA, IL6R, IL6ST, IL7R, IL9R, ILDR1, ILDR2, INSR, INSRR, ISLR, ITGA1, ITGA10, ITGA11, ITGA2, ITGA5, ITGA6, ITGAD, ITGAL, ITGAM, ITGAX, ITGB1, ITGB2, ITGB3, ITGB4, ITGB5, ITGB6, ITGB7, ITGB8, ITGBL1, JAG1, JAG2, KIAA0319L, KIR2DL1, KIR2DL2, KIR2DL3, KIR2DL4, KIR2DL5A, KIR2DL5B, KIR2DS1, KIR2DS2, KIR2DS3, KIR2DS4, KIR2DS5, KIR3DL1, KIR3DL2, KIR3DL3, KIR3DS1, KIRREL1, KIRREL2, KIRREL3, KLK1, KLK10, KLK11, KLK12, KLK13, KLK14, KLK15, KLK2, KLK3, KLK4, KLK5, KLK6, KLK7, KLK8, KLK9, KLKB1, KLRB1, KREMEN1, KREMEN2, L1CAM, LAG3, LAIR2, LAMP2, LCT, LDLR, LDLRAD1, LDLRAD2, LDLRAD3, LDLRAD4, LECT2, LEPR, LIFR, LILRA1, LILRA2, LILRA3, LILRA4, LILRA5, LILRA6, LILRB1, LILRB2, LILRB3, LILRB4, LILRB5, LINGO1, LINGO2, LMAN2, LRFN1, LRFN2, LRFN3, LRFN5, LRIG1, LRIG2, LRIG3, LRIT3, LRP1, LRP10, LRP11, LRP12, LRP1B, LRP2, LRP3, LRP4, LRP5, LRP6, LRP8, LRRC15, LRRC32, LRRC4, LRRC4B, LRRC4C, LRRC55, LRRC70, LRRN4, LRRTM1, LRRTM2, LRTM2, LTBR, LTK, LY75, LY9, LYPD3, LYPD5, LYZL4, MALRD1, MAMDC2, MAMDC4, MANBA, MANSC1, MARCO, MCAM, MDGA1, MDGA2, MET, MFRP, MICA, MPL, MRC1, MRC2, MST1R, MUC3B, MXRA8, NAGPA, NCAM1, NCR1, NCR2, NECTIN1, NECTIN3, NEGR1, NEO1, NETO1, NETO2, NEU1, NEU2, NEU3, NFASC, NGFR, NLGN1, NLGN2, NLGN3, NLGN4Y, NOTCH1, NOTCH2, NOTCH3, NOTCH4, NOTUM, NPHS1, NPTN, NRCAM, NRP1, NRP2, NRROS, NRXN1, NRXN2, NRXN3, NTM, NXPH3, OC90, OMG, OPCML, OSCAR, OSMR, OTOGL, OVCH1, OVCH2, P2RX7, PCDH1, PCDH10, PCDH11X, PCDH11Y, PCDH15, PCDH17, PCDH18, PCDH19, PCDH20, PCDH7, PCDH8, PCDH9, PCDHA10, PCDHA13, PCDHA5, PCDHA6, PCDHA7, PCDHA9, PCDHAC1, PCDHAC2, PCDHB1, PCDHB12, PCDHB3, PCDHGA1, PCDHGA3, PCDHGA5, PCDHGA9, PCDHGB1, PCDHGB2, PCDHGB4, PCDHGB5, PCDHGB6, PCDHGB7, PCDHGC3, PCDHGC4, PCSK4, PDCD1, PEAR1, PIGR, PKHD1, PKHD1L1, PLA2R1, PLPPR4, PMEL, PPIF, PRLR, PROC, PROS1, PROZ, PRSS21, PRSS22, PRSS23, PRSS27, PRSS33, PRSS36, PRSS37, PRSS41, PRSS48, PRSS50, PRSS53, PRSS54, PRSS55, PRSS57, PRSS8, PRTG, PRTN3, PSG1, PSG11, PSG2, PSG3, PSG4, PSG5, PSG6, PSG7, PSG8, PSG9, PTGFRN, PTPRB, PTPRD, PTPRF, PTPRG, PTPRH, PTPRJ, PTPRK, PTPRM, PTPRO, PTPRQ, PTPRS, PTPRT, PTPRU, R3HDML, RAET1G, RAG2, RCC1, REELD1, RELT, RNF43, ROBO1, ROBO2, ROBO3, ROBO4, RTN4R, RTN4RL1, RTN4RL2, SARAF, SCARF1, SCARF2, SDK1, SDK2, SELE, SELP, SEZ6, SEZ6L2, SGSH, SI, SIGLEC1, SIGLEC10, SIGLEC11, SIGLEC12, SIGLEC5, SIGLEC6, SIGLEC7, SIGLEC8, SIGLEC9, SIRPA, SIRPB1, SIRPB2, SIRPD, SIRPG, SLAMF1, SLAMF6, SLAMF7, SLC3A1, SLITRK1, SMG8, SMPD3, SORCS1, SORL1, SORT1, SPINT1, SSC4D, SSC5D, STAB1, STAB2, STS, SUMF1, SUSD1, SUSD2, SUSD4, SUSD5, TARM1, TEK, TENM1, TENM2, TENM3, TENM4, TFPI2, THBD, THSD1, THSD7A, THSD7B, TIE1, TLR7, TLR8, TLR9, TMEFF1, TMEFF2, TMEM123, TMEM25, TMPRSS11A, TMPRSS11B, TMPRSS11D, TMPRSS11E, TMPRSS11F, TMPRSS12, TMPRSS2, TMPRSS3, TMPRSS4, TMPRSS5, TMPRSS6, TMPRSS7, TMPRSS9, TNFRSF10A, TNFRSF10B, TNFRSF10C, TNFRSF10D, TNFRSF11A, TNFRSF14, TNFRSF19, TNFRSF1A, TNFRSF1B, TNFRSF21, TNFRSF25, TNFRSF4, TNFRSF6B, TNFRSF8, TNFRSF9, TNS3, TPSAB1, TPSB2, TPSD1, TPSG1, TREML2, TREML4, TRIL, TYR, TYRP1, UMOD, UMODL1, UNC5A, UNC5B, UNC5C, UNC5D, USH2A, VASN, VLDLR, VNN2, VSIG1, VSIG10L, VSIG10L2, VSIG2, VSIG4, VSIG8, VSTM2A, WBP1L, WFDC1, WFDC2, WFDC3, WFDC8, WSCD1, ZAN, ZDHHC8, ZG16

Column: peerj-08-9066-s008.xlsx-Fig_3A-Matrisome
Caption: al., 2016, as well as two experimental datasets generated from the ECM-related biological samples (**Table S8**)  Raw data for Fig. 3  Click here for additional data file
Genes (310): AMH, ANGPT1, ANGPT2, ANGPT4, ANGPTL1, ANGPTL3, ANGPTL5, ANXA10, ANXA13, ANXA8, ANXA8L1, ANXA9, AREG, ARTN, BDNF, BGLAP, BMP5, BMP6, BRINP2, BRINP3, BSPH1, BTC, C1QTNF1, C1QTNF4, CBLN2, CBLN3, CCL14, CCL15, CCL16, CCL17, CCL20, CCL22, CCL23, CCL24, CCL25, CCL26, CCL27, CCL3, CCL3L3, CCL4, CCL4L1, CCL4L2, CCL7, CD209, CLCF1, CLEC10A, CLEC12A, CLEC12B, CLEC17A, CLEC19A, CLEC1A, CLEC1B, CLEC2A, CLEC2B, CLEC2D, CLEC2L, CLEC4A, CLEC4C, CLEC4D, CLEC4E, CLEC4F, CLEC4G, CLEC4M, CLEC5A, CLEC6A, CLEC7A, CNTF, CRHBP, CRLF3, CSF1, CSF2, CSF3, CSH1, CSH2, CSHL1, CST11, CST7, CST8, CST9, CST9L, CSTL1, CTF1, CTSE, CTSO, CX3CL1, CXCL10, CXCL11, CXCL6, CXCL9, DHH, EDA, EGLN1, EGLN2, EGLN3, ELSPBP1, EMCN, EPGN, EPO, EREG, FAM20A, FAM20B, FASLG, FGF11, FGF12, FGF13, FGF14, FGF16, FGF17, FGF18, FGF19, FGF21, FGF22, FGF23, FGF3, FGF4, FGF6, FGF7, FGF8, FGFBP1, FGFBP3, FLT3LG, FSTL1, GDF1, GDF3, GDF5, GDF6, GDF9, GDNF, GH1, GH2, GPC2, GPC3, GPC5, GRIFIN, HBEGF, HMSD, HYAL1, HYAL2, HYAL3, HYAL4, IFNA1, IFNA10, IFNA13, IFNA14, IFNA16, IFNA17, IFNA2, IFNA21, IFNA4, IFNA5, IFNA6, IFNA7, IFNA8, IFNB1, IFNE, IFNG, IFNK, IFNW1, IGF1, IGF2, IGFBP1, IGFBP2, IGFBP3, IHH, IL10, IL11, IL12A, IL13, IL15, IL17A, IL17B, IL17C, IL17F, IL18, IL19, IL1A, IL1B, IL1RN, IL2, IL20, IL22, IL23A, IL24, IL25, IL26, IL3, IL34, IL36A, IL36B, IL36G, IL36RN, IL37, IL38, IL4, IL5, IL6, IL7, IL9, INHA, INS, INS-IGF2, INSL3, INSL5, INSL6, INTS14, INTS6L, ISM2, KITLG, KY, LEP, LGALS13, LGALS14, LGALS16, LGI2, LGI3, LIF, LMAN1L, LTB, MUC12, MUC15, MUC21, MUC22, MUC7, MUC8, MUCL1, NGF, NGLY1, NRG1, NRG4, NRTN, NTF3, NTF4, OGFOD1, OGFOD2, OPRPN, OSM, P3H2, P3H3, P4HA1, P4HA3, P4HTM, PAPPA2, PARM1, PDGFA, PDGFB, PDGFC, PDGFD, PGF, PI3, PIK3IP1, PLOD1, PLOD2, PLXDC1, POMZP3, PRL, PSPN, REG4, RPTN, RSPO2, RSPO3, S100A2, S100A3, S100A7A, S100G, SDC1, SDC4, SEMA3D, SERPINB2, SERPINE3, SERPINI1, SERPINI2, SFRP4, SFRP5, SFTA2, SFTPB, SFTPC, SPAM1, SRGN, TCHHL1, TGFA, TGFB3, TGM6, THPO, TIMP4, TNF, TNFAIP6, TNFSF10, TNFSF11, TNFSF12, TNFSF13B, TNFSF14, TNFSF15, TNFSF18, TNFSF4, TNFSF8, TNFSF9, TSPEAR, VEGFA, VEGFB, VEGFD, VWA3A, VWA3B, VWA5A, VWA5B1, VWA7, WFIKKN1, WFIKKN2, XCL1, XCL2, ZFP91

Column: peerj-08-9066-s008.xlsx-Fig_3A-ECMPride_Matrisome
Caption: al., 2016, as well as two experimental datasets generated from the ECM-related biological samples (**Table S8**)  Raw data for Fig. 3  Click here for additional data file
Genes (712): A2M, A2ML1, ABI3BP, ACAN, ADAM10, ADAM11, ADAM12, ADAM15, ADAM17, ADAM18, ADAM19, ADAM2, ADAM20, ADAM21, ADAM22, ADAM23, ADAM28, ADAM29, ADAM30, ADAM32, ADAM33, ADAM7, ADAM8, ADAM9, ADAMDEC1, ADAMTS1, ADAMTS10, ADAMTS12, ADAMTS13, ADAMTS14, ADAMTS15, ADAMTS16, ADAMTS17, ADAMTS18, ADAMTS19, ADAMTS2, ADAMTS20, ADAMTS3, ADAMTS4, ADAMTS5, ADAMTS6, ADAMTS7, ADAMTS8, ADAMTS9, ADAMTSL1, ADAMTSL2, ADAMTSL3, ADAMTSL4, ADAMTSL5, ADIPOQ, AEBP1, AGRN, AGT, AMBN, AMBP, AMELX, AMELY, ANGPTL2, ANGPTL4, ANGPTL6, ANGPTL7, ANOS1, ANXA1, ANXA11, ANXA2, ANXA3, ANXA4, ANXA5, ANXA6, ANXA7, ASPN, ASTL, BCAN, BGN, BMP1, BMP10, BMP15, BMP2, BMP3, BMP4, BMP7, BMP8A, BMP8B, BMPER, C17orf58, C1QA, C1QB, C1QC, C1QL1, C1QL2, C1QL3, C1QL4, C1QTNF2, C1QTNF3, C1QTNF5, C1QTNF6, C1QTNF7, C1QTNF8, C1QTNF9, C1QTNF9B, CBLN1, CBLN4, CCBE1, CCL1, CCL11, CCL13, CCL18, CCL19, CCL2, CCL21, CCL28, CCL5, CCL8, CCN1, CCN2, CCN4, CCN5, CCN6, CD109, CDCP2, CELA1, CELA2A, CELA2B, CELA3A, CELA3B, CFC1, CFC1B, CHAD, CHADL, CHRD, CHRDL1, CHRDL2, CILP, CILP2, CLC, CLEC11A, CLEC14A, CLEC18A, CLEC18B, CLEC18C, CLEC3A, CLEC3B, CLEC9A, COCH, COL10A1, COL11A1, COL11A2, COL12A1, COL13A1, COL14A1, COL15A1, COL16A1, COL17A1, COL18A1, COL19A1, COL1A1, COL1A2, COL20A1, COL21A1, COL22A1, COL23A1, COL24A1, COL25A1, COL26A1, COL27A1, COL28A1, COL2A1, COL3A1, COL4A1, COL4A2, COL4A3, COL4A4, COL4A5, COL4A6, COL5A1, COL5A2, COL5A3, COL6A1, COL6A2, COL6A3, COL6A5, COL6A6, COL7A1, COL8A1, COL8A2, COL9A1, COL9A2, COL9A3, COLEC10, COLEC11, COLEC12, COLQ, COMP, CPAMD8, CPN2, CRELD1, CRELD2, CRIM1, CRIPTO, CRISPLD1, CRISPLD2, CRLF1, CRNN, CSPG4, CSPG5, CST1, CST2, CST3, CST4, CST5, CST6, CSTA, CSTB, CTHRC1, CTSA, CTSB, CTSC, CTSD, CTSF, CTSG, CTSH, CTSK, CTSL, CTSS, CTSV, CTSW, CTSZ, CXCL1, CXCL12, CXCL13, CXCL14, CXCL2, CXCL3, CXCL5, CXCL8, DCN, DMBT1, DMP1, DPT, DSPP, EBI3, ECM1, ECM2, EDIL3, EFEMP1, EFEMP2, EGF, EGFL6, EGFL7, EGFL8, EGFLAM, ELANE, ELFN1, ELFN2, ELN, EMID1, EMILIN1, EMILIN2, EMILIN3, EPYC, ESM1, EYS, F10, F12, F13A1, F13B, F2, F7, F9, FAM20C, FBLN1, FBLN2, FBLN5, FBLN7, FBN1, FBN2, FBN3, FCN1, FCN2, FCN3, FGA, FGB, FGF1, FGF10, FGF2, FGF20, FGF5, FGF9, FGFBP2, FGG, FGL1, FGL2, FLG, FLG2, FMOD, FN1, FNDC1, FNDC7, FNDC8, FRAS1, FREM1, FREM2, FREM3, FRZB, FST, FSTL3, GAS6, GDF10, GDF11, GDF15, GDF2, GDF7, GLDN, GPC1, GPC4, GPC6, GREM1, HABP2, HAPLN1, HAPLN2, HAPLN3, HAPLN4, HCFC1, HCFC2, HGF, HGFAC, HHIP, HMCN1, HMCN2, HPSE, HPSE2, HPX, HRG, HRNR, HSPG2, HTRA1, HTRA3, HTRA4, IBSP, IGFALS, IGFBP4, IGFBP5, IGFBP6, IGFBP7, IGFBPL1, IGSF10, IL12B, IL16, IL17D, IMPG1, IMPG2, INHBA, INHBB, INHBC, INHBE, ISM1, ITIH1, ITIH2, ITIH3, ITIH4, ITIH5, ITIH6, ITLN1, ITLN2, KAZALD1, KCP, KERA, KNG1, LAMA1, LAMA2, LAMA3, LAMA4, LAMA5, LAMB1, LAMB2, LAMB3, LAMB4, LAMC1, LAMC2, LAMC3, LEFTY1, LEFTY2, LGALS1, LGALS12, LGALS2, LGALS3, LGALS4, LGALS7, LGALS8, LGALS9, LGALS9B, LGALS9C, LGALSL, LGI1, LGI4, LMAN1, LOX, LOXL1, LOXL2, LOXL3, LOXL4, LPA, LRG1, LTA, LTBP1, LTBP2, LTBP3, LTBP4, LUM, MASP1, MASP2, MATN1, MATN2, MATN3, MATN4, MBL2, MDK, MEGF10, MEGF11, MEGF6, MEGF8, MEGF9, MEP1A, MEP1B, MEPE, MFAP1, MFAP2, MFAP3, MFAP4, MFAP5, MFGE8, MGP, MMP1, MMP10, MMP11, MMP12, MMP13, MMP14, MMP15, MMP16, MMP17, MMP19, MMP2, MMP20, MMP21, MMP23B, MMP24, MMP25, MMP26, MMP27, MMP28, MMP3, MMP7, MMP8, MMP9, MMRN1, MMRN2, MST1, MSTN, MUC1, MUC13, MUC16, MUC17, MUC19, MUC2, MUC20, MUC3A, MUC4, MUC5AC, MUC5B, MUC6, MXRA5, NCAN, NDNF, NELL1, NELL2, NID1, NID2, NODAL, NPNT, NRG2, NRG3, NTN1, NTN3, NTN4, NTN5, NTNG1, NTNG2, NYX, OGN, OIT3, OMD, OPTC, OTOG, OTOL1, OVGP1, P3H1, P4HA2, PAMR1, PAPLN, PAPPA, PCOLCE, PCOLCE2, PCSK5, PCSK6, PF4, PF4V1, PLAT, PLAU, PLG, PLOD3, PLXDC2, PLXNA1, PLXNA2, PLXNA3, PLXNA4, PLXNB1, PLXNB2, PLXNB3, PLXNC1, PLXND1, PODN, PODNL1, POSTN, PPBP, PRELP, PRG2, PRG3, PRG4, PRSS1, PRSS12, PRSS2, PRSS3, PTN, PXDN, PXDNL, PZP, REG1A, REG1B, REG3A, REG3G, RELN, RSPO1, RSPO4, S100A1, S100A10, S100A11, S100A12, S100A13, S100A14, S100A16, S100A4, S100A5, S100A6, S100A7, S100A8, S100A9, S100B, S100P, S100Z, SBSPON, SCUBE1, SCUBE2, SCUBE3, SDC2, SDC3, SEMA3A, SEMA3B, SEMA3C, SEMA3E, SEMA3F, SEMA3G, SEMA4A, SEMA4B, SEMA4C, SEMA4D, SEMA4F, SEMA4G, SEMA5A, SEMA5B, SEMA6A, SEMA6B, SEMA6C, SEMA6D, SEMA7A, SERPINA1, SERPINA10, SERPINA11, SERPINA12, SERPINA2, SERPINA3, SERPINA4, SERPINA5, SERPINA6, SERPINA7, SERPINA9, SERPINB1, SERPINB10, SERPINB11, SERPINB12, SERPINB13, SERPINB3, SERPINB4, SERPINB5, SERPINB6, SERPINB7, SERPINB8, SERPINB9, SERPINC1, SERPIND1, SERPINE1, SERPINE2, SERPINF1, SERPINF2, SERPING1, SERPINH1, SFRP1, SFRP2, SFTPA1, SFTPA2, SFTPD, SHH, SLIT1, SLIT2, SLIT3, SLPI, SMOC1, SMOC2, SNED1, SPARC, SPARCL1, SPOCK1, SPOCK2, SPOCK3, SPON1, SPON2, SPP1, SRPX, SRPX2, ST14, SULF1, SULF2, SVEP1, TCHH, TECTA, TECTB, TGFB1, TGFB2, TGFBI, TGM1, TGM2, TGM3, TGM4, TGM5, TGM7, THBS1, THBS2, THBS3, THBS4, THSD4, TIMP1, TIMP2, TIMP3, TINAG, TINAGL1, TLL1, TLL2, TMPRSS15, TNC, TNFSF13, TNN, TNR, TNXB, TPO, TSKU, VCAN, VEGFC, VIT, VTN, VWA1, VWA2, VWA5B2, VWC2, VWC2L, VWCE, VWDE, VWF, WIF1, WNT1, WNT10A, WNT10B, WNT11, WNT16, WNT2, WNT2B, WNT3, WNT3A, WNT4, WNT5A, WNT5B, WNT6, WNT7A, WNT7B, WNT8A, WNT8B, WNT9A, WNT9B, ZP1, ZP2, ZP3, ZP4, ZPLD1

Column: peerj-08-9066-s008.xlsx-Fig_3B-Core_matrisome
Caption: al., 2016, as well as two experimental datasets generated from the ECM-related biological samples (**Table S8**)  Raw data for Fig. 3  Click here for additional data file
Genes (21): BGLAP, BSPH1, ELSPBP1, IGFBP1, IGFBP2, IGFBP3, INTS14, INTS6L, LGI2, LGI3, POMZP3, RSPO2, RSPO3, SRGN, TNFAIP6, TSPEAR, VWA3A, VWA3B, VWA5A, VWA5B1, VWA7

Column: peerj-08-9066-s008.xlsx-Fig_3B-Associated_matrisome
Caption: al., 2016, as well as two experimental datasets generated from the ECM-related biological samples (**Table S8**)  Raw data for Fig. 3  Click here for additional data file
Genes (289): AMH, ANGPT1, ANGPT2, ANGPT4, ANGPTL1, ANGPTL3, ANGPTL5, ANXA10, ANXA13, ANXA8, ANXA8L1, ANXA9, AREG, ARTN, BDNF, BMP5, BMP6, BRINP2, BRINP3, BTC, C1QTNF1, C1QTNF4, CBLN2, CBLN3, CCL14, CCL15, CCL16, CCL17, CCL20, CCL22, CCL23, CCL24, CCL25, CCL26, CCL27, CCL3, CCL3L3, CCL4, CCL4L1, CCL4L2, CCL7, CD209, CLCF1, CLEC10A, CLEC12A, CLEC12B, CLEC17A, CLEC19A, CLEC1A, CLEC1B, CLEC2A, CLEC2B, CLEC2D, CLEC2L, CLEC4A, CLEC4C, CLEC4D, CLEC4E, CLEC4F, CLEC4G, CLEC4M, CLEC5A, CLEC6A, CLEC7A, CNTF, CRHBP, CRLF3, CSF1, CSF2, CSF3, CSH1, CSH2, CSHL1, CST11, CST7, CST8, CST9, CST9L, CSTL1, CTF1, CTSE, CTSO, CX3CL1, CXCL10, CXCL11, CXCL6, CXCL9, DHH, EDA, EGLN1, EGLN2, EGLN3, EMCN, EPGN, EPO, EREG, FAM20A, FAM20B, FASLG, FGF11, FGF12, FGF13, FGF14, FGF16, FGF17, FGF18, FGF19, FGF21, FGF22, FGF23, FGF3, FGF4, FGF6, FGF7, FGF8, FGFBP1, FGFBP3, FLT3LG, FSTL1, GDF1, GDF3, GDF5, GDF6, GDF9, GDNF, GH1, GH2, GPC2, GPC3, GPC5, GRIFIN, HBEGF, HMSD, HYAL1, HYAL2, HYAL3, HYAL4, IFNA1, IFNA10, IFNA13, IFNA14, IFNA16, IFNA17, IFNA2, IFNA21, IFNA4, IFNA5, IFNA6, IFNA7, IFNA8, IFNB1, IFNE, IFNG, IFNK, IFNW1, IGF1, IGF2, IHH, IL10, IL11, IL12A, IL13, IL15, IL17A, IL17B, IL17C, IL17F, IL18, IL19, IL1A, IL1B, IL1RN, IL2, IL20, IL22, IL23A, IL24, IL25, IL26, IL3, IL34, IL36A, IL36B, IL36G, IL36RN, IL37, IL38, IL4, IL5, IL6, IL7, IL9, INHA, INS, INS-IGF2, INSL3, INSL5, INSL6, ISM2, KITLG, KY, LEP, LGALS13, LGALS14, LGALS16, LIF, LMAN1L, LTB, MUC12, MUC15, MUC21, MUC22, MUC7, MUC8, MUCL1, NGF, NGLY1, NRG1, NRG4, NRTN, NTF3, NTF4, OGFOD1, OGFOD2, OPRPN, OSM, P3H2, P3H3, P4HA1, P4HA3, P4HTM, PAPPA2, PARM1, PDGFA, PDGFB, PDGFC, PDGFD, PGF, PI3, PIK3IP1, PLOD1, PLOD2, PLXDC1, PRL, PSPN, REG4, RPTN, S100A2, S100A3, S100A7A, S100G, SDC1, SDC4, SEMA3D, SERPINB2, SERPINE3, SERPINI1, SERPINI2, SFRP4, SFRP5, SFTA2, SFTPB, SFTPC, SPAM1, TCHHL1, TGFA, TGFB3, TGM6, THPO, TIMP4, TNF, TNFSF10, TNFSF11, TNFSF12, TNFSF13B, TNFSF14, TNFSF15, TNFSF18, TNFSF4, TNFSF8, TNFSF9, VEGFA, VEGFB, VEGFD, WFIKKN1, WFIKKN2, XCL1, XCL2, ZFP91

Column: peerj-08-9066-s008.xlsx-Fig_3B-Core_matrisome_ECMPride
Caption: al., 2016, as well as two experimental datasets generated from the ECM-related biological samples (**Table S8**)  Raw data for Fig. 3  Click here for additional data file
Genes (251): ABI3BP, ACAN, ADIPOQ, AEBP1, AGRN, AMBN, AMELX, AMELY, ANOS1, ASPN, BCAN, BGN, BMPER, CCN1, CCN2, CCN4, CCN5, CCN6, CDCP2, CHAD, CHADL, CILP, CILP2, COCH, COL10A1, COL11A1, COL11A2, COL12A1, COL13A1, COL14A1, COL15A1, COL16A1, COL17A1, COL18A1, COL19A1, COL1A1, COL1A2, COL20A1, COL21A1, COL22A1, COL23A1, COL24A1, COL25A1, COL26A1, COL27A1, COL28A1, COL2A1, COL3A1, COL4A1, COL4A2, COL4A3, COL4A4, COL4A5, COL4A6, COL5A1, COL5A2, COL5A3, COL6A1, COL6A2, COL6A3, COL6A5, COL6A6, COL7A1, COL8A1, COL8A2, COL9A1, COL9A2, COL9A3, COLQ, COMP, CRELD1, CRELD2, CRIM1, CRISPLD1, CRISPLD2, CTHRC1, DCN, DMBT1, DMP1, DPT, DSPP, ECM1, ECM2, EDIL3, EFEMP1, EFEMP2, EGFLAM, ELN, EMID1, EMILIN1, EMILIN2, EMILIN3, EPYC, ESM1, EYS, FBLN1, FBLN2, FBLN5, FBLN7, FBN1, FBN2, FBN3, FGA, FGB, FGG, FGL1, FGL2, FMOD, FN1, FNDC1, FNDC7, FNDC8, FRAS1, GAS6, GLDN, HAPLN1, HAPLN2, HAPLN3, HAPLN4, HMCN1, HMCN2, HSPG2, IBSP, IGFALS, IGFBP4, IGFBP5, IGFBP6, IGFBP7, IGFBPL1, IGSF10, IMPG1, IMPG2, KCP, KERA, LAMA1, LAMA2, LAMA3, LAMA4, LAMA5, LAMB1, LAMB2, LAMB3, LAMB4, LAMC1, LAMC2, LAMC3, LGI1, LGI4, LRG1, LTBP1, LTBP2, LTBP3, LTBP4, LUM, MATN1, MATN2, MATN3, MATN4, MEPE, MFAP1, MFAP2, MFAP3, MFAP4, MFAP5, MFGE8, MGP, MMRN1, MMRN2, MXRA5, NCAN, NDNF, NELL1, NELL2, NID1, NID2, NPNT, NTN1, NTN3, NTN4, NTN5, NTNG1, NTNG2, NYX, OGN, OIT3, OMD, OPTC, OTOG, OTOL1, PAPLN, PCOLCE, PCOLCE2, PODN, PODNL1, POSTN, PRELP, PRG2, PRG3, PRG4, PXDN, PXDNL, RELN, RSPO1, RSPO4, SBSPON, SLIT1, SLIT2, SLIT3, SMOC1, SMOC2, SNED1, SPARC, SPARCL1, SPOCK1, SPOCK2, SPOCK3, SPON1, SPON2, SPP1, SRPX, SRPX2, SVEP1, TECTA, TECTB, TGFBI, THBS1, THBS2, THBS3, THBS4, THSD4, TINAG, TINAGL1, TNC, TNN, TNR, TNXB, TSKU, VCAN, VIT, VTN, VWA1, VWA2, VWA5B2, VWCE, VWDE, VWF, ZP1, ZP2, ZP3, ZP4, ZPLD1

Column: peerj-08-9066-s008.xlsx-Fig_3B-Associated_matrisome_ECMPride
Caption: al., 2016, as well as two experimental datasets generated from the ECM-related biological samples (**Table S8**)  Raw data for Fig. 3  Click here for additional data file
Genes (461): A2M, A2ML1, ADAM10, ADAM11, ADAM12, ADAM15, ADAM17, ADAM18, ADAM19, ADAM2, ADAM20, ADAM21, ADAM22, ADAM23, ADAM28, ADAM29, ADAM30, ADAM32, ADAM33, ADAM7, ADAM8, ADAM9, ADAMDEC1, ADAMTS1, ADAMTS10, ADAMTS12, ADAMTS13, ADAMTS14, ADAMTS15, ADAMTS16, ADAMTS17, ADAMTS18, ADAMTS19, ADAMTS2, ADAMTS20, ADAMTS3, ADAMTS4, ADAMTS5, ADAMTS6, ADAMTS7, ADAMTS8, ADAMTS9, ADAMTSL1, ADAMTSL2, ADAMTSL3, ADAMTSL4, ADAMTSL5, AGT, AMBP, ANGPTL2, ANGPTL4, ANGPTL6, ANGPTL7, ANXA1, ANXA11, ANXA2, ANXA3, ANXA4, ANXA5, ANXA6, ANXA7, ASTL, BMP1, BMP10, BMP15, BMP2, BMP3, BMP4, BMP7, BMP8A, BMP8B, C17orf58, C1QA, C1QB, C1QC, C1QL1, C1QL2, C1QL3, C1QL4, C1QTNF2, C1QTNF3, C1QTNF5, C1QTNF6, C1QTNF7, C1QTNF8, C1QTNF9, C1QTNF9B, CBLN1, CBLN4, CCBE1, CCL1, CCL11, CCL13, CCL18, CCL19, CCL2, CCL21, CCL28, CCL5, CCL8, CD109, CELA1, CELA2A, CELA2B, CELA3A, CELA3B, CFC1, CFC1B, CHRD, CHRDL1, CHRDL2, CLC, CLEC11A, CLEC14A, CLEC18A, CLEC18B, CLEC18C, CLEC3A, CLEC3B, CLEC9A, COLEC10, COLEC11, COLEC12, CPAMD8, CPN2, CRIPTO, CRLF1, CRNN, CSPG4, CSPG5, CST1, CST2, CST3, CST4, CST5, CST6, CSTA, CSTB, CTSA, CTSB, CTSC, CTSD, CTSF, CTSG, CTSH, CTSK, CTSL, CTSS, CTSV, CTSW, CTSZ, CXCL1, CXCL12, CXCL13, CXCL14, CXCL2, CXCL3, CXCL5, CXCL8, EBI3, EGF, EGFL6, EGFL7, EGFL8, ELANE, ELFN1, ELFN2, F10, F12, F13A1, F13B, F2, F7, F9, FAM20C, FCN1, FCN2, FCN3, FGF1, FGF10, FGF2, FGF20, FGF5, FGF9, FGFBP2, FLG, FLG2, FREM1, FREM2, FREM3, FRZB, FST, FSTL3, GDF10, GDF11, GDF15, GDF2, GDF7, GPC1, GPC4, GPC6, GREM1, HABP2, HCFC1, HCFC2, HGF, HGFAC, HHIP, HPSE, HPSE2, HPX, HRG, HRNR, HTRA1, HTRA3, HTRA4, IL12B, IL16, IL17D, INHBA, INHBB, INHBC, INHBE, ISM1, ITIH1, ITIH2, ITIH3, ITIH4, ITIH5, ITIH6, ITLN1, ITLN2, KAZALD1, KNG1, LEFTY1, LEFTY2, LGALS1, LGALS12, LGALS2, LGALS3, LGALS4, LGALS7, LGALS8, LGALS9, LGALS9B, LGALS9C, LGALSL, LMAN1, LOX, LOXL1, LOXL2, LOXL3, LOXL4, LPA, LTA, MASP1, MASP2, MBL2, MDK, MEGF10, MEGF11, MEGF6, MEGF8, MEGF9, MEP1A, MEP1B, MMP1, MMP10, MMP11, MMP12, MMP13, MMP14, MMP15, MMP16, MMP17, MMP19, MMP2, MMP20, MMP21, MMP23B, MMP24, MMP25, MMP26, MMP27, MMP28, MMP3, MMP7, MMP8, MMP9, MST1, MSTN, MUC1, MUC13, MUC16, MUC17, MUC19, MUC2, MUC20, MUC3A, MUC4, MUC5AC, MUC5B, MUC6, NODAL, NRG2, NRG3, OVGP1, P3H1, P4HA2, PAMR1, PAPPA, PCSK5, PCSK6, PF4, PF4V1, PLAT, PLAU, PLG, PLOD3, PLXDC2, PLXNA1, PLXNA2, PLXNA3, PLXNA4, PLXNB1, PLXNB2, PLXNB3, PLXNC1, PLXND1, PPBP, PRSS1, PRSS12, PRSS2, PRSS3, PTN, PZP, REG1A, REG1B, REG3A, REG3G, S100A1, S100A10, S100A11, S100A12, S100A13, S100A14, S100A16, S100A4, S100A5, S100A6, S100A7, S100A8, S100A9, S100B, S100P, S100Z, SCUBE1, SCUBE2, SCUBE3, SDC2, SDC3, SEMA3A, SEMA3B, SEMA3C, SEMA3E, SEMA3F, SEMA3G, SEMA4A, SEMA4B, SEMA4C, SEMA4D, SEMA4F, SEMA4G, SEMA5A, SEMA5B, SEMA6A, SEMA6B, SEMA6C, SEMA6D, SEMA7A, SERPINA1, SERPINA10, SERPINA11, SERPINA12, SERPINA2, SERPINA3, SERPINA4, SERPINA5, SERPINA6, SERPINA7, SERPINA9, SERPINB1, SERPINB10, SERPINB11, SERPINB12, SERPINB13, SERPINB3, SERPINB4, SERPINB5, SERPINB6, SERPINB7, SERPINB8, SERPINB9, SERPINC1, SERPIND1, SERPINE1, SERPINE2, SERPINF1, SERPINF2, SERPING1, SERPINH1, SFRP1, SFRP2, SFTPA1, SFTPA2, SFTPD, SHH, SLPI, ST14, SULF1, SULF2, TCHH, TGFB1, TGFB2, TGM1, TGM2, TGM3, TGM4, TGM5, TGM7, TIMP1, TIMP2, TIMP3, TLL1, TLL2, TMPRSS15, TNFSF13, TPO, VEGFC, VWC2, VWC2L, WIF1, WNT1, WNT10A, WNT10B, WNT11, WNT16, WNT2, WNT2B, WNT3, WNT3A, WNT4, WNT5A, WNT5B, WNT6, WNT7A, WNT7B, WNT8A, WNT8B, WNT9A, WNT9B

Column: peerj-08-9066-s008.xlsx-Fig_3C-ECMPride
Caption: al., 2016, as well as two experimental datasets generated from the ECM-related biological samples (**Table S8**)  Raw data for Fig. 3  Click here for additional data file
Genes (644): ACP7, ACR, ADGRB1, ADGRB2, ADGRB3, AMIGO2, AMY1A, AMY2A, ANTXR2, ARSA, ARSB, ARSD, ARSF, ARSG, ARSH, ARSJ, ARSL, ASPHD2, ATRN, ATRNL1, AZU1, BCHE, BOC, BTNL3, BTNL8, C1RL, C3orf80, C4BPB, CA10, CA11, CADM2, CD101, CD163L1, CD164L2, CD180, CD200R1, CD22, CD244, CD248, CD27, CD300C, CD300LD, CD300LG, CD320, CD33, CD40, CD46, CD48, CD5, CD6, CD68, CD69, CD93, CD96, CDH10, CDH12, CDH15, CDH17, CDH18, CDH2, CDH22, CDH23, CDH24, CDH26, CDH3, CDH4, CDH7, CDHR2, CDHR3, CDHR4, CDHR5, CDON, CDSN, CEACAM1, CEACAM18, CEACAM19, CEACAM4, CEACAM5, CEACAM6, CEACAM7, CEL, CELSR1, CELSR2, CELSR3, CEMIP, CEMIP2, CFHR3, CFHR4, CFHR5, CFP, CHI3L2, CHIA, CHIT1, CHL1, CHODL, CLEC20A, CMA1, CNTFR, CNTN2, CNTN3, CNTN4, CNTN5, CNTN6, CNTNAP1, CNTNAP2, CNTNAP3, CNTNAP3B, CNTNAP5, CORIN, CPA4, CPD, CR1, CR1L, CR2, CRB1, CRB2, CRIPTO3, CRISP1, CRISP2, CRISP3, CRTAC1, CSF2RA, CSF2RB, CSF3R, CSMD1, CSMD2, CSMD3, CTBS, CTRB1, CTRB2, CTRC, CTRL, CUBN, CUZD1, CYB5D2, DCBLD1, DCBLD2, DCC, DCHS1, DCT, DDR1, DDR2, DGCR2, DKK1, DKK2, DKK4, DLK1, DLK2, DLL1, DLL3, DLL4, DMKN, DNASE2, DNER, DPP4, DPP6, DPP9, DSC1, DSC3, DSG1, DSG3, EDA2R, EFNA3, EFNA4, EFNB1, ELAPOR1, ELAPOR2, ENTREP2, EPHA5, EPHA6, EPOR, ERBB4, ESAM, F11, F3, FAT1, FAT2, FAT3, FAT4, FBXO10, FCAR, FCGBP, FCGR2A, FCGR3B, FCMR, FCRL1, FCRL2, FCRL3, FCRL4, FCRL5, FCRL6, FCRLA, FCRLB, FETUB, FGFRL1, FLRT1, FLRT2, FLRT3, FNDC3B, FOLH1, FSCN3, FSTL4, FURIN, GALNS, GAS1, GHR, GLIPR1L1, GNS, GP1BA, GP5, GP6, GZMA, GZMB, GZMK, GZMM, HAVCR1, HAVCR2, HEG1, HEPACAM2, HEPH, HEPHL1, HHIPL1, HHIPL2, HLA-DRB3, HPN, ICAM3, ICAM5, IDS, IFNAR1, IFNGR1, IGDCC3, IGDCC4, IGF1R, IGSF1, IGSF11, IGSF21, IGSF3, IGSF8, IGSF9, IGSF9B, IL10RA, IL10RB, IL11RA, IL12RB1, IL13RA1, IL18RAP, IL20RA, IL21R, IL22RA2, IL23R, IL27RA, IL2RA, IL2RB, IL2RG, IL31RA, IL36R, IL3RA, IL40, IL5RA, IL6R, IL6ST, IL7R, IL9R, ILDR1, ILDR2, INSR, INSRR, ITGA10, ITGA2, ITGAD, ITGAL, ITGAX, ITGB6, ITGB7, ITGB8, JAG1, JAG2, KIAA0319L, KIR2DL1, KIR2DL2, KIR2DL3, KIR2DL4, KIR2DL5A, KIR2DL5B, KIR2DS1, KIR2DS2, KIR2DS3, KIR2DS4, KIR2DS5, KIR3DL1, KIR3DL2, KIR3DL3, KIR3DS1, KIRREL1, KIRREL2, KIRREL3, KLK1, KLK10, KLK11, KLK12, KLK13, KLK14, KLK15, KLK2, KLK3, KLK4, KLK5, KLK6, KLK7, KLK8, KLK9, KLKB1, KLRB1, KREMEN1, KREMEN2, L1CAM, LAG3, LAIR2, LCT, LDLR, LDLRAD1, LDLRAD2, LDLRAD3, LDLRAD4, LECT2, LEPR, LIFR, LILRA1, LILRA2, LILRA3, LILRA4, LILRA5, LILRA6, LILRB1, LILRB2, LILRB3, LILRB4, LILRB5, LINGO1, LRFN1, LRFN2, LRFN3, LRFN5, LRIG1, LRIG2, LRIG3, LRIT3, LRP10, LRP11, LRP12, LRP1B, LRP2, LRP3, LRP4, LRP5, LRP6, LRP8, LRRC15, LRRC32, LRRC4, LRRC4B, LRRC4C, LRRC55, LRRC70, LRRN4, LRRTM1, LRRTM2, LRTM2, LTBR, LTK, LY75, LY9, LYPD3, LYPD5, LYZL4, MALRD1, MAMDC2, MAMDC4, MANBA, MANSC1, MDGA1, MDGA2, MET, MICA, MPL, MST1R, MUC3B, MXRA8, NAGPA, NCR1, NCR2, NECTIN1, NECTIN3, NEGR1, NEO1, NETO1, NETO2, NEU1, NEU2, NEU3, NGFR, NLGN1, NLGN2, NLGN3, NLGN4Y, NOTCH1, NOTCH2, NOTCH3, NOTCH4, NOTUM, NPHS1, NRCAM, NRROS, NRXN1, NRXN2, NRXN3, NTM, NXPH3, OC90, OMG, OPCML, OSCAR, OSMR, OTOGL, OVCH1, OVCH2, P2RX7, PCDH1, PCDH10, PCDH11X, PCDH15, PCDH17, PCDH18, PCDH19, PCDH20, PCDH7, PCDH8, PCDH9, PCDHA10, PCDHA13, PCDHA5, PCDHA6, PCDHA7, PCDHA9, PCDHAC1, PCDHAC2, PCDHB1, PCDHB12, PCDHB3, PCDHGA1, PCDHGA3, PCDHGA5, PCDHGA9, PCDHGB1, PCDHGB2, PCDHGB4, PCDHGB5, PCDHGB6, PCDHGB7, PCDHGC3, PCDHGC4, PCSK4, PDCD1, PEAR1, PIGR, PKHD1, PKHD1L1, PLA2R1, PLPPR4, PMEL, PRLR, PROC, PROZ, PRSS21, PRSS22, PRSS23, PRSS27, PRSS33, PRSS36, PRSS37, PRSS41, PRSS48, PRSS50, PRSS53, PRSS54, PRSS55, PRSS57, PRSS8, PRTG, PRTN3, PSG1, PSG11, PSG2, PSG3, PSG4, PSG5, PSG6, PSG7, PSG8, PSG9, PTPRB, PTPRD, PTPRG, PTPRH, PTPRJ, PTPRK, PTPRM, PTPRQ, PTPRS, PTPRT, PTPRU, R3HDML, RAET1G, RAG2, REELD1, RELT, RNF43, ROBO1, ROBO2, ROBO3, ROBO4, RTN4R, RTN4RL1, RTN4RL2, SARAF, SCARF1, SCARF2, SDK1, SDK2, SELE, SELP, SEZ6, SEZ6L2, SGSH, SI, SIGLEC1, SIGLEC10, SIGLEC12, SIGLEC5, SIGLEC6, SIGLEC7, SIGLEC8, SIGLEC9, SIRPA, SIRPB1, SIRPB2, SIRPD, SIRPG, SLAMF1, SLAMF6, SLAMF7, SLC3A1, SLITRK1, SMG8, SMPD3, SORCS1, SORL1, SPINT1, SSC4D, SSC5D, STAB2, STS, SUMF1, SUSD1, SUSD4, SUSD5, TARM1, TEK, TENM1, TENM2, TENM4, TFPI2, THBD, THSD1, THSD7A, THSD7B, TIE1, TLR7, TLR8, TLR9, TMEFF1, TMEFF2, TMEM123, TMEM25, TMPRSS11A, TMPRSS11B, TMPRSS11D, TMPRSS11E, TMPRSS11F, TMPRSS12, TMPRSS2, TMPRSS3, TMPRSS4, TMPRSS5, TMPRSS6, TMPRSS7, TMPRSS9, TNFRSF10A, TNFRSF10B, TNFRSF10C, TNFRSF10D, TNFRSF11A, TNFRSF14, TNFRSF19, TNFRSF1A, TNFRSF1B, TNFRSF21, TNFRSF25, TNFRSF4, TNFRSF6B, TNFRSF8, TNFRSF9, TPSB2, TPSG1, TREML2, TREML4, TRIL, TYR, TYRP1, UMOD, UMODL1, UNC5A, UNC5B, UNC5C, UNC5D, USH2A, VLDLR, VNN2, VSIG1, VSIG10L, VSIG10L2, VSIG2, VSIG4, VSIG8, VSTM2A, WBP1L, WFDC1, WFDC2, WFDC3, WFDC8, WSCD1, ZAN, ZDHHC8, ZG16
